Paper: PMC6579983
Source: Rummagene, which extracts columns of genes from supplementary tables. Genes are given as human symbols even where the study used another organism, and not in the table's order.

Column: mmr-20-01-0813.nxml--Genes
Caption: All the primer sequences were determined using established gene sequences and are listed in **Table III**  Oligonucleotide primers used in polymerase chain reactionNanogNucleosteminOct4Sox2CD105CD166NSENF-LMDKGFAPCollagen ICBFA1OsteocalcinRANKLTATTOAlbuminGAPDH
Genes (10): ALCAM, ENO2, GAPDH, GFAP, MDK, NEFL, RUNX2, TAT, TDO2, TNFSF11
